Paper: PMC9377669 (part 2 of 9)
Gene lists read by software from the paper's tables and supplementary files (Rummagene). Names were converted to human gene symbols, whatever the organism studied; row order is not kept.

Column: tx1c00392_si_002.xlsx-Ampicilin-ZNF503
Caption: tx1c00392_si_002.xlsx
Genes (643): ABHD12B, WNT5A, MT2A, DLX5, ZFP64, ARX, MEIS2, PITX2, LMO3, FZD1, TTC39B, SHISA3, NKTR, SFN, PCDH7, SREK1, TMEM150C, REL, TENM2, HRK, INHBE, MICU3, CCDC88A, LTN1, IFI16, RSRP1, CHD2, CDK6, SYNE2, DDX17, PLAT, ETS2, DNER, TSHZ1, SFRP2, LIFR, G0S2, PRSS35, PHLDA2, DSC2, SKAP2, TAP2, AREG, AFF3, YBX3, PDLIM3, ANO4, RARB, ASPM, PANK2, UNC93A, EGR3, WDHD1, CBX4, FBXL14, CLDN11, JUN, ZIC1, PHLDB2, SMG1, NASP, ELMOD1, SOX2, CCL26, APELA, EIF4G3, UNC5A, MFAP3L, SLC1A2, ZNF107, SULF2, GNAL, CTCFL, LYPD1, ZNF480, COL6A1, PCDH18, ETV1, GABBR2, PLXNC1, ZNF770, LY75, VGLL3, TAC1, DAZL, TRIM22, CCDC92, SERPINB9, DPP10, CALCA, GADD45B, TAFA2, GABRA5, CBL, DMXL1, UBE2QL1, HEY1, ZNF703, HNRNPU, GLB1L3, TTC3, SCIN, FAM111B, RESF1, LPAR6, DLGAP1, VMA21, AGTPBP1, PYY, IGFBP7, ZNF711, ZNF681, MINDY2, CACNA2D1, NFE2, FST, PRDM5, DMRT1, PRTG, NEFH, DUSP5, MT1H, LPAR4, KMT2A, TWIST1, RAB3IP, LRRC3B, RBAK, PATJ, TNFSF11, C11orf96, TNFSF9, SLC25A13, RGS16, HMGCS1, HPGD, NEDD9, PAG1, EIF5B, FZD10, VWDE, ALG10B, IGFBP3, NRXN3, TMCC3, NIPBL, TSC22D3, TBXT, PRR14L, GPR83, PUS7L, H2BC5, ST8SIA1, CD44, TPR, NRK, API5, FGF4, MEIOC, PNMA2, HTR1D, DYNC1I1, GAD1, ATP6V0A4, FAM162B, SSTR1, UBE2D3, KLF4, FOSL1, CDX1, HOXA3, B3GALT5, PDZRN3, ZNF638, RBM24, VPS13A, ME1, WDR76, ARRB1, GPRIN3, B3GNT7, NIBAN1, PLCL2, NCKAP1, NTRK2, RUFY2, BMP2, TM6SF1, HOXB8, ABCG1, METTL9, PAQR9, JAKMIP2, STC1, ZMYM2, FBXL13, ZDBF2, NEFM, PREX2, CCN2, HUNK, AFDN, SLC12A1, NFE2L3, PCSK9, MT1HL1, ACTA1, SPP1, RAB30, HOXD1, CYP1B1, MSX1, ZFPM2, FSD1L, ZNF385C, PRICKLE1, FOXP2, PRKCB, OSBPL8, S1PR3, KRT38, SEMA3C, DKK1, LCK, RHOB, RABGAP1L, FLT1, ACTG2, ETV4, EDAR, SAMD4A, BOLA2, KRT19, LZTS1, CFAP95, TFAP2A, DKK4, FAM167A, PCDH8, WDR72, MAP2, MAFB, TIMP3, PRRX1, CXCR4, GOLGA4, MANEA, VEGFA, TNFRSF19, IRX1, MT1X, EDNRB, MPPED2, EPHA4, SMIM43, ST6GAL2, AP1AR, SLC38A4, RAB39B, LIMCH1, H1-4, DUSP6, SH2B3, ANKLE1, ZDHHC21, ADGRG2, ZCCHC7, MYC, RPS11, GABRB2, RSF1, CXCL14, TMF1, FBXO22, GREB1L, GAS1, ID1, NKX1-2, CDH11, TBX3, RBM20, CENPF, CDA, WNT8A, GDF3, FGF18, ABAT, MEGF10, EGFL6, COLEC12, GADD45G, DST, SMIM10L2A, KDR, TNFAIP6, DDIT3, DLK1, LEF1, TRH, LRCH2, PRKAA2, PLK2, THBS1, DCLK1, LRATD1, IL15, RASEF, PNISR, NPL, BDP1, FAM76B, FOS, CALCB, TMEFF2, TNF, GPM6A, PGAP1, STC2, KIF1A, CYP26A1, LIN7A, SPRY2, STMN2, FGFBP3, TAFA4, RTKN2, MAFF, ARMH4, CLCN5, H1-3, ADGRG6, ZCCHC12, CHST15, SKIC3, CCDC18, GATM, STYX, TAGLN, SOX3, MED18, MSX2, WIF1, SLC18A2, MYRFL, PSMA5, ADGRV1, SP8, FGF8, LY6G6D, PPP4R4, SFRP1, RBMS3, AFF4, RERG, VLDLR, HTR7, OPRK1, HS6ST2, HOXB1, FAT3, NODAL, SLITRK4, PGK1, ZFR, LAMP3, P2RY1, TFPI2, FAM13C, ANKRD37, ELOVL2, RIN2, STON2, PIK3C2A, BHMT, CDK1, GPAT3, MATN3, ANKRD12, CHAC1, SMARCA2, ACSL1, EML1, HOXA5, SHISA2, SLC16A7, KIF14, LRAT, PTGR3, LEFTY1, LIX1, MDM2, AKR1C3, FAM162A, MKX, VDAC3, BCLAF1, DUSP9, EPAS1, FEZ1, NLGN1, SOCS1, WLS, DUSP4, DIO2, FILIP1L, CTHRC1, FSTL5, DHRS3, TBC1D32, PCDH17, FOXG1, CDX2, SOX9, PTGER4, ESYT2, MAMDC2, APOBEC3B, SERPINE2, H1-2, MYCT1, LHFPL6, FILIP1, HEATR3, ERVH48-1, TTC29, PLAAT1, MZT1, ADAMTS18, AQP3, DDIT4, EEA1, GDF15, HERPUD1, CCR7, PLA2G4A, ANXA1, RASSF4, HAS2, SERPINB1, MBNL3, DDX6, KNL1, ESCO1, ABCA1, GULP1, TMTC3, C5orf24, LAMP5, RASSF8, RPAIN, HOXA1, APCDD1, VSNL1, ZNF311, AMIGO2, CFAP96, FZD3, CCNA1, ZBTB10, CEP290, PAX3, TRDMT1, MRPS15, ZEB2, FOXA2, PLEKHA2, ID4, HEATR1, NANOG, EOMES, TMEM170B, CPM, MAP7D2, LRRC2, IQCH, PCDH19, CENPE, SLIT2, SMCHD1, NR5A2, KCNT2, MGARP, FGF2, XK, DHRS2, PCSK1, EGR1, CST1, KIF26B, OTX2, VWA5B1, NAALAD2, PLEKHH2, JCAD, PCK2, MT1G, TSGA10, ATP1B3, PHLDA1, GATA4, SYT1, THAP9, TNFRSF11B, B3GALNT1, CLGN, OGFRL1, SCNN1G, IER3, ETS1, IFRD1, SPRY4, PLPPR4, ETV5, EPHB1, ANOS1, PRRC2C, MORF4L2, KCTD16, TLE4, RGMB, CALB1, VIL1, PRDM1, PAPLN, RORA, CUZD1, DESI2, PLAGL1, PRNP, PAWR, ATF5, CTH, NEK3, WDR17, KLF11, HAS3, ST8SIA4, DACH1, PPFIBP1, LAYN, TNMD, INSM1, RET, DLG1, DLX6, HINT3, ARHGAP24, MOBP, SLC7A11, NAA30, ZNF91, HHEX, ZNF682, MT1E, CREB5, MIXL1, CNTN1, FGD4, FUT9, THRB, CCDC186, TEX15, CRYBG1, KLHL14, CFAP97, THBS2, LEFTY2, KIF21A, CEBPB, STOX1, SLC30A1, FGF21, TRIB3, NRIP1, ELAVL3, NCAM1, SLC1A4, FAR1, RUNDC3B, NSL1, GEN1, ZNF75D, GSAP, ARID5B, SATB2, EED, SLC16A3, DSEL, SKIDA1, RORB, SFPQ, GUCY1B1, GAL, MMP16, RSPO3, CH25H, TRIM9, NPTX2, CALCR, HOXB3, HSPA2, CNTNAP2, JMJD1C, MACC1, SP5, RPL37A, EEF1D, SEMA6A, DNAJC15, ACTC1, RAC1, WNT5B, ARHGAP29, BOD1L1, SLITRK5, DTNA, TET2, PRELID2, PNN, CXCR2, NRXN1, NHLH2, BCL6, HOXB2, ATRX, IGFBPL1, SERPINE1, NUCKS1, FGF19, ALDH1L2, GTSF1, PCDH10, PROX1, CLMP, PPP1R3B, SLC10A4, ACKR3, ZNF117, CXCL6, ABCG2, G3BP1, ANXA3, ENC1

Column: tx1c00392_si_002.xlsx-Chlorophenamine-ZNF503
Caption: tx1c00392_si_002.xlsx
Genes (646): PSMA5, GAD1, NAALAD2, BOLA2, FAM13C, ACSL1, SAMD4A, GAL, CLDN11, UBE2D3, ADGRG2, H2BC5, AFF4, ABCA1, CDK6, CD44, SMIM10L2A, HSPA2, MED18, BMP2, APELA, CFAP95, FGF21, FOXG1, MINDY2, NPL, FZD1, FOS, CCNA1, ESCO1, ANKRD12, CCL26, ELOVL2, GPRIN3, EEF1D, PPP4R4, PDLIM3, RAC1, EIF5B, XK, FBXO22, GATA4, TTC3, TM6SF1, RPS11, ZDBF2, KIF21A, IGFBPL1, CCDC92, KLHL14, IQCH, PRRX1, MKX, CLCN5, HAS2, SLC10A4, TNFSF11, C11orf96, HRK, PROX1, WIF1, LIX1, RAB30, PNMA2, ABHD12B, LRRC3B, CXCR2, THRB, PNN, MGARP, PLAGL1, MOBP, ANKRD37, ARHGAP24, ETS2, KIF26B, VPS13A, PRDM5, EEA1, MYRFL, HOXB1, EED, SOX2, MMP16, ACTG2, HOXB2, OPRK1, ADAMTS18, PNISR, PCDH7, CCR7, WLS, MANEA, RPL37A, NPTX2, ZNF682, H1-4, NEFH, BRIP1, WDR72, PGK1, FUT9, VCAN, PRRC2C, TCAF1, DDIT4, PRDM1, FAR1, MATN3, PCDH10, NLGN1, PUS7L, OSBPL8, GULP1, PLCL2, ASPM, DMRT1, DAZL, DYNC1I1, PTCHD1, SOCS1, TAGLN, KCTD16, DLGAP1, SLC38A4, ANKLE1, CXCL6, RBM41, STC2, PRKAA2, CHAC1, PLEKHA2, RESF1, FZD3, HTR1D, LMO3, FILIP1, PRKCB, REL, LHFPL6, ARID5B, ZNF75D, SERPINB1, PLXNC1, ME1, FAM111B, NEDD9, LAMP3, JAKMIP2, CALCA, SLC1A4, DNAJC15, KCNT2, PHACTR2, ID1, TMTC3, ZNF718, NR5A2, ARHGAP29, RSRP1, ALDH1L2, SPRY4, EOMES, TNFRSF11B, LTN1, AGTPBP1, PRTG, SP5, HEY1, TMEM170B, CEBPB, PLA2G4A, CDH11, MDM2, HMGCS1, MT2A, RTKN2, TSHZ1, CLMP, GPAT3, GADD45B, ACKR3, ATP6V0A4, ELMOD1, ALG10B, LYPD1, DCLK1, MEIOC, GREB1L, NIBAN1, DTNA, MFAP3L, GADD45G, RBMS3, RASEF, WNT8A, ANO4, PLAAT1, TRDMT1, FGD4, TRH, EPHA4, GAS1, SERPINE1, DUSP5, DKK4, SEMA6A, PIK3C2A, TNFSF9, CBL, NFE2L3, PGAP1, ATF5, CALB1, GDF15, STMN2, CTCFL, AFF3, CEP290, MACC1, STC1, AMIGO2, NEFM, LZTS1, RABGAP1L, BCL6, CPM, ABCG2, MRPS15, PHLDB2, IRX1, NTRK2, FAT3, FANCB, MAP9, CALCR, WDR17, API5, TAP2, LRRC2, COL6A1, HOXA1, PDZRN3, VWDE, RAB3IP, GOLGA4, EGR1, SELENOP, FILIP1L, TNFRSF19, RASSF8, PCDH18, HOXD1, SLC18A2, VIL1, GABBR2, LPAR6, TTC29, TNMD, ETV1, GDF3, ANXA1, ESYT2, LAYN, TPR, JCAD, FGF19, PAPLN, INSM1, RARB, LACC1, CACNA2D1, PAX3, TFPI2, NRIP1, ETV4, SATB2, DSEL, FSTL5, CDA, NIPBL, PCK2, ZNF770, NCKAP1, FGF4, LEFTY2, CCDC88A, CH25H, LRCH2, ENC1, DHRS2, GEN1, SULF2, RUFY2, NRK, RERG, NCAM1, DDX6, ZNF311, APOBEC3B, ZMYM2, KRT38, TEX15, PLAT, PAG1, HOXB8, TRIM22, BOD1L1, KIF1A, L1TD1, GLB1L3, ZIC1, ARRB1, ADGRG6, AURKA, IL15, DLK1, TSGA10, THAP9, CENPF, LCK, S1PR3, DDX17, STON2, SOX9, AFDN, SPRY2, FSD1L, G0S2, SLITRK4, VDAC3, PLEKHH2, LEFTY1, PITX2, GPM6A, HAS3, CHD2, IGFBP7, TET2, B3GNT7, MT1G, SLITRK5, ZNF117, TMF1, RSPO3, B3GALT5, RET, LEF1, FOSL1, KMT2A, CXCL14, JMJD1C, ZNF711, LPAR4, PCSK1, SKAP2, HERPUD1, CLGN, HOXB3, H1-3, SFN, MAFF, NANOG, STOX1, APCDD1, DPP10, ATP1B3, PATJ, RBAK, BDP1, RASSF4, GABRB2, IGFBP3, MAMDC2, MAFB, SFPQ, SLC16A3, HEATR3, RGMB, SREK1, VMA21, CFAP96, KNL1, LAMP5, FZD10, SLC16A7, ZNF91, AREG, ZFR, ATRX, SMIM43, SHISA3, TNFAIP6, PRSS35, SLIT2, VGLL3, FGF18, FEZ1, CCT4, ZNF385C, ELAVL3, VLDLR, DMXL1, NODAL, ZFPM2, CYP1B1, BCLAF1, PANK2, TFAP2A, ZNF430, DLX6, PHLDA2, TBX3, PCDH8, ARMH4, ADGRV1, PYY, MT1X, TMEM150C, UBE2QL1, RAB39B, TAC1, RPAIN, METTL9, MT1E, JUN, B3GALNT1, PLPPR4, GTSF1, CDK1, TIMP3, PRICKLE1, SFRP1, KLF4, MEIS2, CST1, DST, PAWR, DUSP4, CENPE, CHST15, CDX1, THBS2, PREX2, CCDC186, EDAR, PTGR3, SSTR1, NRXN1, CNTN1, DUSP6, GSAP, ARX, ZNF681, CCDC18, GABRA5, OTX2, UNC5A, TMEM33, MT1H, WDHD1, DACH1, SYNE2, WNT5B, RORA, SYT1, AKAP9, AP1AR, CBX4, ZNF638, NUCKS1, FLT1, MSX1, ST8SIA4, NAA30, MICU3, CREB5, ZNF480, DKK1, PHLDA1, SLC7A11, FBXL13, CFAP97, PTGER4, TENM2, HPGD, FAM162A, NKX1-2, HS6ST2, MAP7D2, MYC, MEGF10, LIFR, SPP1, LIN7A, ST8SIA1, HINT3, GATM, AKR1C3, TBC1D32, CTHRC1, KDR, FAM76B, ZCCHC7, OGFRL1, EGFL6, SMARCA2, PPFIBP1, EPAS1, NASP, ZDHHC21, ANOS1, PRR14L, PLK2, ZBTB10, TMEFF2, FGF8, DNER, PPP1R3B, HOXA5, TRIB3, ANXA3, RPL14, SERPINB9, P2RY1, IFRD1, ZEB2, MAP2, SCNN1G, MIXL1, SEMA3C, HOXA3, LRAT, ERVH48-1, TNF, ETS1, EIF4G3, LY6G6D, TMCC3, ZNF703, FBXL14, CCN2, SFRP2, MBNL3, TAFA2, SCIN, ID4, LY75, MORF4L2, GPR83, DIO2, CYP26A1, TBXT, THBS1, YBX3, DESI2, DLG1, NHLH2, MPPED2, H1-2, VWA5B1, ST6GAL2, AQP3, TRIM9, KIF14, SKIC3, FST, EML1, RUNDC3B, ACTC1, CXCR4, NSL1, SERPINE2, ACTA1, SLC30A1, SOX3, NKTR, IER3, ABCG1, IFI16, CRYBG1, TAFA4, DLX5, RGS16, HHEX, SH2B3, LRATD1, STYX, DDIT3, FGFBP3, CTH, SLC12A1, FGF2, RSF1, MT1HL1, UNC93A, SKIDA1, WNT5A, NRXN3, TWIST1, LIMCH1, MZT1, SMG1, PCDH17, ETV5, PRELID2, TSC22D3, RBM20, NEK3, ZNF107, FOXA2, RBM24, CNTNAP2, KRT19, DSC2, FAM167A, EGR3, VSNL1, SHISA2, MYCT1, G3BP1, NFE2, VEGFA, SLC1A2, ABAT, CUZD1, EDNRB, SMCHD1, TTC39B, TLE4, GNAL, RIN2, HTR7, SLC25A13, HEATR1, HUNK, PRNP, HNRNPU, CDX2, INHBE, EPHB1, PCSK9, BHMT, RHOB, MSX2, COLEC12

Column: tx1c00392_si_002.xlsx-Buspirone-ZNF503
Caption: tx1c00392_si_002.xlsx
Genes (644): GNAL, TLE4, PCDH10, LAYN, TAP2, TM6SF1, ZDBF2, CFAP95, MEGF10, AURKA, S1PR3, PANK2, WDR72, HSPA2, GADD45B, PYY, ID1, KIF1A, SCNN1G, PLK2, SOX2, GDF15, KDR, SLIT2, DLX6, GABRB2, FILIP1L, NIPBL, PTCHD1, VEGFA, EIF5B, THAP9, ZIC1, FILIP1, DACH1, PITX2, TFPI2, FZD1, L1TD1, JMJD1C, CACNA2D1, NUCKS1, HUNK, HPGD, TTC3, P2RY1, NLGN1, FAM13C, ATRX, PGAP1, FBXL14, KNL1, ZNF770, CCT4, AFF3, VPS13A, TNFRSF19, HOXB8, DCLK1, LYPD1, CYP26A1, RIN2, RASSF4, PRR14L, RAC1, LRAT, MT2A, PAQR9, SFN, DNAJC15, VDAC3, LTN1, HMGCS1, UBE2D3, WDR17, WLS, PRNP, TRH, PAG1, ARX, ZDHHC21, ALG10B, SAMD4A, PAWR, VLDLR, IER3, ZFPM2, ANKRD37, EDAR, FANCB, DESI2, GPR83, PLAT, PNN, DPP10, H1-3, EPAS1, HOXB2, EOMES, ADGRV1, B3GALNT1, NPTX2, TPR, LIFR, TRIM9, NTRK2, RGMB, SERPINB1, AFDN, FOSL1, TAFA4, ETV5, PHLDB2, KLHL14, DUSP6, GPM6A, WDHD1, MT1HL1, SLC10A4, EEF1D, FGFBP3, VMA21, DUSP9, IGFBP7, ACKR3, TFAP2A, SEMA3C, ZFR, PAX3, PNISR, FBXO22, ADAMTS18, DAZL, SFPQ, CLCN5, FAM167A, COL6A1, STON2, PSMA5, DHRS2, ZNF682, MT1G, FAT3, PCSK1, SLC38A4, ANXA1, GSAP, PATJ, SMCHD1, MEIS2, GPAT3, WNT8A, NRIP1, ZNF75D, CALB1, DLK1, ENC1, CDK1, ZCCHC7, EPHA4, RERG, CD44, PRTG, DIO2, TAGLN, MMP16, ID4, MATN3, EIF4G3, SPP1, SLC1A4, CYP1B1, TSGA10, VSNL1, ZNF430, RASSF8, SFRP2, HOXA5, ARRB1, TNFSF11, CENPE, ACTG2, GOLGA4, GATA4, SOX9, NEDD9, ELMOD1, NFE2L3, LAMP5, SFRP1, TMEM150C, CHST15, RSF1, DSEL, SLC16A7, ZNF117, LRATD1, BRIP1, CFAP96, NHLH2, SMIM10L2A, LRRC3B, PPFIBP1, RBAK, SLC1A2, ZEB2, MICU3, AMIGO2, ZNF480, FGF21, ABCA1, AKR1C3, GAS1, TMTC3, G3BP1, RBM20, FGF4, CCL26, TSC22D3, PCSK9, MAP7D2, PAPLN, EGR3, DLX5, PRDM5, LRCH2, FOS, STMN2, BCL6, MIXL1, PCK2, NRXN1, JAKMIP2, TTC29, FLT1, RHOB, SHISA2, ARHGAP29, ESCO1, HEATR1, MAMDC2, SATB2, LY75, GABRA5, TRIM22, KLF4, ACTC1, GAD1, WDR76, PRKCB, ETS1, TNFAIP6, MGARP, SLC25A13, TENM2, SREK1, VIL1, NASP, CDX1, MAFB, THRB, PRDM1, STYX, SEMA6A, UNC93A, CLGN, FZD10, FAM76B, JUN, IFI16, ATF5, CCNA1, IL15, LAMP3, DHRS3, RESF1, ME1, PLPPR4, ELAVL3, GREB1L, ALDH1L2, DLG1, TBC1D32, WIF1, ABCG2, NRXN3, CEBPB, OSBPL8, FAM111B, ZBTB10, NKX1-2, TAC1, MINDY2, STC2, KMT2A, CCDC186, G0S2, FOXA2, GLB1L3, MYCT1, ARID5B, LIX1, B3GNT7, TNFSF9, CDX2, SMIM43, ST8SIA4, MDM2, TNF, MYRFL, CHAC1, CENPF, FAR1, GPRIN3, CHD2, CXCR4, ZMYM2, LY6G6D, HAS2, MT1H, HRK, ACSL1, FEZ1, RPL14, HS6ST2, RPAIN, ST8SIA1, DDIT3, SLITRK4, INSM1, H1-2, HTR1D, CDK6, MT1X, ZNF107, MT1E, PLEKHH2, KRT19, FGF2, MYC, RGS16, HERPUD1, FST, PUS7L, KCTD16, FAM162A, FBXL13, INHBE, EDNRB, ADGRG2, SLITRK5, TRDMT1, HEY1, LIMCH1, PCDH17, PLAAT1, RSPO3, IGFBP3, PDZRN3, CCR7, SLC18A2, MAP2, DMRT1, MSX1, ANKLE1, PRRC2C, LRRC2, TWIST1, TMEM170B, RUNDC3B, MSX2, RPS11, BOD1L1, AFF4, RBM24, UNC5A, FZD3, ERVH48-1, ZNF385C, RARB, SP5, RBMS3, SOX3, SHISA3, DKK4, ANXA3, BDP1, REL, ATP1B3, TBX3, FGD4, PTGR3, ANO4, PRKAA2, LCK, VWDE, CDA, DDIT4, PLAGL1, IQCH, GEN1, ZNF711, TNFRSF11B, FUT9, DDX6, CXCL14, LMO3, ATP6V0A4, RABGAP1L, PNMA2, PLCL2, FGF8, CFAP97, SERPINE1, SSTR1, TET2, PRRX1, CXCR2, NANOG, ETV1, XK, ABAT, CALCA, RET, PIK3C2A, HINT3, FGF18, ARMH4, CTHRC1, OPRK1, SKIDA1, LIN7A, DTNA, ELOVL2, PPP4R4, MKX, SELENOP, NCKAP1, ZNF91, THBS2, ARHGAP24, KIF14, LPAR6, GAL, ZNF638, CRYBG1, TAFA2, CUZD1, HTR7, ETV4, MZT1, CCDC18, EML1, EGFL6, NCAM1, RPL37A, SERPINB9, BCLAF1, ZNF311, STOX1, API5, IRX1, NEFM, C11orf96, B3GALT5, SYT1, MORF4L2, VGLL3, MFAP3L, PHACTR2, NKTR, CPM, HOXB3, HOXD1, CCDC92, PRSS35, DKK1, WNT5A, ACTA1, SLC12A1, MAFF, TIMP3, PROX1, PHLDA2, BOLA2, NSL1, JCAD, KIF26B, NRK, FSTL5, MAP9, CBX4, TSHZ1, DSC2, PDLIM3, NR5A2, VWA5B1, FSD1L, ABCG1, YBX3, GABBR2, TCAF1, DLGAP1, CTH, SULF2, RTKN2, GULP1, MANEA, SMG1, EGR1, TNMD, LEFTY1, PCDH18, ST6GAL2, APCDD1, PRELID2, DST, NEFH, SLC16A3, DUSP5, ANKRD12, TMEFF2, ZNF703, TBXT, HOXB1, MOBP, CH25H, RAB39B, PTGER4, NPL, RORA, TTC39B, APELA, H1-4, RUFY2, MRPS15, DMXL1, SLC7A11, HOXA3, SMARCA2, SOCS1, MACC1, LHFPL6, FOXG1, UBE2QL1, RSRP1, PHLDA1, KIF21A, GADD45G, SERPINE2, EED, CALCR, LEF1, METTL9, TMF1, ADGRG6, OGFRL1, NIBAN1, CLDN11, LEFTY2, NAA30, PCDH8, CNTN1, COLEC12, KRT38, RAB3IP, NODAL, KCNT2, HAS3, ASPM, SPRY4, ANOS1, PCDH7, GDF3, ZNF681, HOXA1, SKAP2, SYNE2, AREG, CREB5, DDX17, SCIN, PLEKHA2, CTCFL, PRICKLE1, WNT5B, IFRD1, CCN2, NFE2, IGFBPL1, APOBEC3B, MEIOC, CCDC88A, FGF19, LPAR4, MPPED2, NAALAD2, DYNC1I1, DUSP4, DNER, NEK3, CNTNAP2, TRIB3, THBS1, RASEF, EPHB1, CST1, MED18, CDH11, SLC30A1, PGK1, AP1AR, SH2B3, LZTS1, EEA1, PPP1R3B, ABHD12B, ETS2, AGTPBP1, TEX15, CXCL6, PREX2, GATM, PLXNC1, CLMP, HEATR3, HNRNPU, AKAP9, SKIC3, CBL, AQP3, ESYT2, BMP2, HHEX, MBNL3, BHMT, PLA2G4A, STC1, SPRY2, CEP290, GTSF1, TMCC3, H2BC5, OTX2

Column: tx1c00392_si_002.xlsx-Famotidine-ZNF503
Caption: tx1c00392_si_002.xlsx
Genes (643): CHD2, SPRY2, PCDH7, CLMP, FST, G3BP1, RAB39B, ZNF682, VMA21, KIF1A, RBM24, NCAM1, TRIM22, ZDHHC21, CFAP96, ARX, CEBPB, TMEM33, ZNF430, WIF1, SATB2, ARRB1, MSX2, ID1, TRIM9, HTR1D, P2RY1, TWIST1, RGS16, MED18, EIF4G3, HOXB3, DCLK1, PAG1, SLC12A1, GOLGA4, FAM13C, DST, HOXD1, EOMES, FGF4, ABCG1, GPR83, FILIP1L, ACTA1, ANKLE1, TNFAIP6, CPM, PLAT, PNMA2, PUS7L, PHLDA2, FGF8, DMXL1, SLC1A2, VGLL3, ASPM, ST8SIA1, CXCL14, PRRC2C, MYCT1, FBXO22, ANXA1, FILIP1, SH2B3, H1-2, PANK2, DESI2, LRRC3B, MAP2, TSGA10, PATJ, CFAP97, DUSP6, FAT3, LPAR6, JCAD, MGARP, SULF2, VSNL1, TMEM150C, TPR, NUCKS1, NEFM, FEZ1, HEATR3, HOXB2, HERPUD1, B3GNT7, TNMD, PRR14L, GAD1, IGFBP7, MT1X, FZD10, PLK2, AFDN, SOCS1, DHRS2, TNFRSF11B, NEDD9, RASSF4, UBE2QL1, LY75, DYNC1I1, LRAT, IGFBP3, NFE2L3, FGF2, HINT3, XK, MAMDC2, BDP1, MT1H, CENPE, RBMS3, RABGAP1L, IQCH, MRPS15, B3GALNT1, CDA, SHISA2, GAS1, PAWR, LAYN, RUNDC3B, CENPF, LAMP5, CALCA, AKAP9, TENM2, FOXG1, STYX, SYNE2, HMGCS1, SOX9, DUSP5, PREX2, THAP9, PRDM5, CCDC186, CNTN1, PRKAA2, CCT4, ETV1, MAFF, TRIB3, SERPINE1, L1TD1, SMG1, ZCCHC7, PRTG, RAC1, ZNF638, SERPINB9, CALCR, GAL, HAS2, HRK, PRKCB, CH25H, RBAK, NEFH, TFAP2A, THBS2, HAS3, BMP2, PHLDB2, SERPINB1, DMRT1, FANCB, KIF21A, DIO2, LIN7A, SERPINE2, ADGRG6, MFAP3L, NCKAP1, NIPBL, MATN3, TAP2, INHBE, LCK, SPRY4, GTSF1, LEF1, AGTPBP1, PGAP1, HEY1, ATF5, LZTS1, SREK1, WNT5B, JAKMIP2, RASEF, VPS13A, DSEL, EML1, AQP3, JUN, LACC1, NKX1-2, EDNRB, COL6A1, RET, FAM76B, IER3, NRK, TTC39B, ZNF91, CYP26A1, PPP4R4, SMCHD1, PRELID2, EEA1, ZNF770, TNFRSF19, RGMB, NASP, ABAT, CCL26, PPFIBP1, SMARCA2, FGD4, SLC7A11, RPAIN, ENC1, JMJD1C, SEMA6A, MMP16, NPTX2, CLCN5, VEGFA, ZNF75D, STC2, ZNF107, DLK1, TSHZ1, FZD1, AFF4, ALG10B, MAP9, IGFBPL1, ETV4, PTGR3, LIX1, ELOVL2, DDX6, LRRC2, KCTD16, NKTR, CLGN, DLG1, SPP1, HHEX, TAGLN, MANEA, WLS, RSRP1, ID4, UNC5A, PITX2, PCDH8, GNAL, TNFSF9, FUT9, BCL6, KNL1, DKK1, PAX3, ABCG2, COLEC12, SSTR1, PHLDA1, ZNF480, EED, CNTNAP2, NRXN1, CYP1B1, MINDY2, NR5A2, ME1, PCDH18, APELA, HSPA2, RARB, LMO3, GLB1L3, RASSF8, MEIS2, TAC1, CDK1, ZIC1, TRDMT1, KRT38, AREG, TLE4, HNRNPU, GPRIN3, VDAC3, TBX3, SFRP1, GULP1, FGFBP3, KIF14, HTR7, AKR1C3, REL, CST1, SKIC3, CDK6, FBXL13, PRSS35, RBM20, ANXA3, EEF1D, RTKN2, EGFL6, HEATR1, H1-4, ETS1, NHLH2, OPRK1, GSAP, KMT2A, SCNN1G, MYRFL, LAMP3, FAR1, WDHD1, GEN1, TRH, CBX4, ZFPM2, OSBPL8, TAFA4, SLC10A4, LPAR4, ATP1B3, ARID5B, MDM2, ZNF385C, ANO4, INSM1, UNC93A, CXCR2, ANOS1, FOS, ATP6V0A4, ESCO1, SKIDA1, ADGRV1, TBC1D32, GPM6A, MZT1, GATA4, AMIGO2, PCDH10, EDAR, GREB1L, CHST15, RSF1, SOX3, PNISR, CLDN11, RORB, VCAN, ZNF117, SFPQ, DDX17, DLX6, MPPED2, NODAL, SLC16A7, LIMCH1, FOXA2, PCSK9, ZBTB10, AP1AR, EPHA4, PPP1R3B, GPAT3, FGF19, GABRA5, PCK2, EIF5B, SFRP2, CCDC18, ADAMTS18, ACKR3, CDX2, METTL9, FOSL1, ABCA1, CALB1, ARHGAP29, IRX1, NANOG, DNER, GADD45G, ZDBF2, CEP290, LHFPL6, PCSK1, PCDH17, APCDD1, PLAAT1, FZD3, GABBR2, RAB3IP, HOXA1, ETV5, RERG, PAPLN, ARMH4, SP5, PTGER4, CREB5, BOLA2, CRYBG1, FSD1L, CDH11, ZNF311, PLEKHH2, ANKRD37, THRB, GATM, KLF4, PRDM1, DLGAP1, DNAJC15, EGR1, KIF26B, ACSL1, GADD45B, FSTL5, DPP10, IFRD1, KDR, LIFR, SLIT2, CTH, CACNA2D1, HPGD, ST8SIA4, C11orf96, ABHD12B, ZFR, CXCL6, ACTC1, PLAGL1, PNN, MIXL1, H2BC5, RPL14, TMEFF2, BCLAF1, STMN2, MKX, DDIT4, MAP7D2, PLEKHA2, ST6GAL2, ELAVL3, MORF4L2, SLC18A2, SELENOP, CFAP95, SOX2, TM6SF1, ZEB2, HOXA5, RSPO3, DTNA, TMEM170B, APOBEC3B, VWA5B1, TMCC3, FGF18, PGK1, MT2A, ETS2, ZNF718, PSMA5, STON2, NLGN1, FBXL14, GABRB2, ANKRD12, MEIOC, TMTC3, FAM162A, LY6G6D, CCR7, DUSP4, ALDH1L2, DAZL, PLPPR4, G0S2, CCDC88A, MOBP, TTC29, MICU3, PLCL2, OGFRL1, CTCFL, GDF3, SLC25A13, RESF1, EPAS1, LEFTY1, TSC22D3, SLC30A1, VLDLR, DACH1, ZNF711, DDIT3, WNT5A, SLC16A3, LRATD1, ADGRG2, TIMP3, AURKA, FLT1, BOD1L1, DLX5, PRICKLE1, SMIM10L2A, RPL37A, EPHB1, MSX1, TCAF1, H1-3, RIN2, HS6ST2, NRIP1, RHOB, TMF1, TEX15, SEMA3C, SAMD4A, PROX1, VWDE, S1PR3, MT1E, TNF, LYPD1, RPS11, SMIM43, ZNF703, PLXNC1, AFF3, SLC38A4, TFPI2, TBXT, NRXN3, IL15, PDZRN3, BRIP1, API5, KLHL14, SFN, CXCR4, NAALAD2, YBX3, NEK3, DKK4, EGR3, SLC1A4, WDR17, ACTG2, HOXB1, ARHGAP24, ZNF681, PRNP, VIL1, WDR72, MT1G, HOXA3, CCN2, SYT1, CUZD1, RUFY2, KRT19, PYY, WNT8A, MBNL3, FAM111B, CCNA1, NFE2, HOXB8, MACC1, CTHRC1, PDLIM3, THBS1, IFI16, NSL1, UBE2D3, SCIN, STOX1, ZMYM2, LEFTY2, OTX2, PHACTR2, DSC2, LTN1, TTC3, MYC, CHAC1, NPL, STC1, RAB30, TAFA2, BHMT, CBL, GDF15, SLITRK5, HUNK, CCDC92, ESYT2, ELMOD1, NAA30, ATRX, SKAP2, ERVH48-1, CDX1, PRRX1, NTRK2, PIK3C2A, NIBAN1, TNFSF11, CD44, MEGF10, MT1HL1, SHISA3, LRCH2, SLITRK4, FGF21, B3GALT5, PLA2G4A, FAM167A, MAFB, RORA

Column: tx1c00392_si_002.xlsx-Thalidomide-ZNF503
Caption: tx1c00392_si_002.xlsx
Genes (651): IGFBP7, RPS11, PMCH, FGF19, DIO2, PCK2, MACC1, FGF21, TMEFF2, VGLL3, DDIT4, PCDH18, ATF5, ABHD12B, FOXP2, ZNF311, HAS2, LRAT, L1TD1, WLS, RPL14, CALCA, DYNC1I1, VDAC3, GPR83, CCN2, CXCL14, CADM2, TAFA4, ZNF430, RASSF4, PRICKLE1, PLAAT1, DESI2, PDLIM3, INHBE, CFAP95, CTCFL, CCDC186, SMIM10L2A, FAM162B, PPFIBP1, LEF1, HOXB2, HES1, AQP3, DAZL, TRH, DACH1, CCN1, CHAC1, PLCL2, LRCH2, LPAR6, AGTPBP1, H2BC5, FANCB, TAFA2, B3GALNT1, FGF2, TNFAIP6, MSX1, HHEX, ERI1, MECOM, HERPUD1, GADD45G, CTH, GAL, MFAP3L, CELF4, NIBAN1, SFRP2, DUSP9, ZNF682, COLEC12, ADGRG2, CNTN1, FILIP1L, MRPS15, NLGN1, TNF, SLC1A4, RAB2A, COL6A1, TNFSF9, TRIM9, PCDH19, NRK, MAFF, ARX, SLC39A8, SFRP1, G0S2, SMG1, TNFRSF19, TPR, CCR7, ZDHHC21, JCAD, CST1, MEGF10, GABRA5, CBL, ZDBF2, TSC22D3, CDA, EEA1, STYX, LIX1, ENC1, ZNF117, G3BP1, OSBPL8, RBMS3, PLAGL1, DNAJC15, VMA21, SAMD4A, CENPF, TTC3, CXCR4, PNISR, GPRIN3, UBE2QL1, DUSP5, AFDN, LY6G6D, EIF4G3, PRRX1, NHLH2, ZCCHC7, MGARP, MBNL3, MEIS2, PRDM1, DUSP4, RAB39B, STOX1, MMP16, KIF14, NKTR, RET, DMXL1, TMEM33, PCSK1, AKR1C3, PLEKHH2, NFE2, PIK3C2A, CHST15, PHLDB2, LRATD1, SLC30A1, RBAK, CCDC88A, SOX3, RUFY2, CXCR2, PHLDA2, MKX, SP5, MAP2, SP8, HNRNPU, RAB30, SH2B3, TFAP2A, NAALAD2, PAG1, OPRK1, ALG10B, MT1H, THBS1, RAB3B, DLX5, CTHRC1, HPGD, ATP6V0A4, FGF18, MDM2, NEK3, CCL26, ATRX, TAGLN, DHRS3, UNC93A, HOXA5, VSNL1, FAM162A, AURKA, ZFR, SEMA3C, LIMCH1, PARL, GAS1, HSPA4L, CEBPB, TMF1, CLGN, PNN, CDK1, CRYBG1, ZNF91, GATA4, SFN, PATJ, PAPLN, ABCA1, APOBEC3B, RHOB, DMRT1, SREK1, RGS16, LZTS1, SSTR1, AREG, MAFB, IGFBPL1, FBXL14, PGK1, KRT38, ZNF480, CBX4, PCDH9, DIRAS3, EPAS1, AFF4, CFAP97, TBC1D32, EPHA4, EGR1, ESCO1, H1-3, GREB1L, TEX15, VLDLR, KIF26B, VEGFA, DPP10, ST8SIA4, TAC1, NIPBL, FILIP1, AMIGO2, ETS1, LEFTY2, EIF5B, APELA, CDX1, ARHGAP29, GATM, PHLDA1, SLC25A13, ZNF107, REL, TNFSF11, SCIN, EEF1D, SMIM43, GNAL, SOX9, LCK, RUNDC3B, ARID5B, XK, FGF8, TFPI2, GULP1, DLK1, ELMOD1, HOXB3, LEFTY1, GOLGA4, PCSK9, APCDD1, MYCT1, SERPINB1, RAB3IP, NRXN1, ELOVL2, RSF1, ALDH1L2, PROX1, MT1M, KDR, MAMDC2, FGFBP3, CCNA1, LAMP3, SERPINE2, EOMES, TSHZ1, MATCAP2, FZD3, ETV1, NR5A2, CLMP, MORF4L2, DLGAP1, PDZRN3, ANKRD37, PRRC2C, CDH11, MT1G, ETV5, FGF4, CFAP96, SERPINB9, NASP, ANKLE1, TMCC3, EPHB1, H1-2, DCLK1, PLK2, NUCKS1, SYT1, CCDC92, NANOG, PLEKHA2, ACKR3, BCLAF1, KNL1, SOX2, UBE2D3, NKX1-2, HTR7, RTKN2, LACC1, B3GALT5, HOXB1, HOXA3, FUT9, TRIM22, P2RY1, UNC5A, TBXT, BOLA2, DST, ZNF703, ZNF638, KIF1A, CYP1B1, RORA, EPHA7, HRK, CH25H, PRELID2, SNAI2, RPL37A, WNT5B, MINDY2, MT2A, TLE4, NODAL, TMEM150C, EGFL6, HINT3, KLF4, GAD1, MYC, THRB, PUS7L, METTL9, ALG5, MSRB3, SATB2, NEDD9, TMEM170B, PREX2, ARHGAP24, CDK6, TBX3, FABP7, DTNA, FLT1, EDNRB, RABGAP1L, CEP290, PRR14L, LRRC3B, TIMP3, B3GNT7, ME1, PAX3, MAP9, WNT5A, RBM20, RBM24, FZD1, PRKCB, PAWR, NPL, CLDN11, KCNT2, ABAT, GPM6A, HAS3, PRKAA2, ITGA4, POLR3G, SMARCA2, DLX6, TAP2, SHISA3, LMO3, SERPINE1, BOD1L1, ZMYM2, ZNF385C, JUN, MSX2, SLITRK5, GLB1L3, FEZ1, FAR1, PLXNC1, FST, ANKRD12, KRT19, FOXA2, LIN7A, DSEL, LY75, YBX3, MANEA, HUNK, CENPE, NCKAP1, MIXL1, HOXA1, MT1HL1, KLF11, CXCL6, EGR3, PRNP, PLAT, GDF3, LAMP5, TNMD, ST8SIA1, BHMT, GEN1, ADAMTS18, ANXA1, ACTA1, NFE2L3, NEFM, ZNF711, ARMH4, RSRP1, DDX6, STC1, EED, SLC12A1, DHRS2, ZIC1, PCDH10, RERG, BDP1, ZCCHC12, OGFRL1, WDR17, GPAT3, CYP26A1, MATN3, EDAR, PAH, RAC1, ASPM, MT1X, KCTD16, NRIP1, GSAP, ID1, C11orf96, FOSL1, RGMB, FAM13C, SHISA2, NPTX2, IQCH, ANXA3, MT1E, ADGRG6, OTX2, HOXD1, GDF15, PLA2G4A, IGFBP3, PLPPR4, SLC10A4, API5, FAM76B, ZNF75D, SOCS1, SPP1, FAM111B, CALB1, VIL1, IL15, SFPQ, VWDE, CALCR, ABCG1, DDIT3, NTRK2, FOS, FOXG1, MED18, ZNF681, VPS13A, THAP9, FBXL13, BMP2, RASSF8, FAT3, WDHD1, GABRB2, ID4, STMN2, DUSP6, ST6GAL2, SLC18A2, PCDH17, BST2, CCDC18, PTGR3, GABBR2, SLC38A4, MLF1, TMTC3, NCAM1, SLC16A3, ZFP64, PITX2, LRRC2, JMJD1C, RPAIN, ACSL1, FAM167A, MAP7D2, AP1AR, SPRY4, LYPD1, STC2, SEMA6A, TM6SF1, ACTC1, RIN2, SLITRK4, LIFR, TRIB3, BNC2, FSD1L, MYRFL, DKK1, ERVH48-1, HEATR1, ESYT2, FGD4, WDR76, GLS, SLC1A2, TWIST1, CREB5, CLCN5, ANOS1, AQP4, SLC7A11, BRIP1, IFI16, TCAF1, TTC29, THBS2, PGAP1, HTR1D, PCDH8, CD44, WDR72, SLC16A7, AFF3, GBX2, WIF1, RORB, ATP1B3, INSM1, DSC2, ELAVL3, NEFH, PANK2, ADGRV1, SKAP2, ZEB2, RARB, HS6ST2, KIF21A, CNTNAP2, FBXO22, LHFPL6, PTGER4, HOXB8, ETV4, PSMA5, SLIT2, CCT4, IRX1, NSL1, H1-4, TSGA10, HEATR3, DNER, GTSF1, PRSS35, STON2, HSPA2, FZD10, MPPED2, ANO4, ATP6V0E1, GUCY1B1, SKIC3, MZT1, HMGCS1, PYY, DKK4, CPM, NAA30, KLHL14, DDX17, RSPO3, CHD2, PPP1R3B, RASEF, ZFPM2, PNMA2, RTN1, CUZD1, SCNN1G, CDX2, VWA5B1, MICU3, MEIOC, LTN1, ZBTB10, PRDM5, PRTG, PPP4R4, PRSS23, TNFRSF11B

Column: tx1c00392_si_002.xlsx-Isotretinoin-INHBE
Caption: tx1c00392_si_002.xlsx
Genes (653): GEN1, LIMCH1, KLF4, DSEL, VLDLR, ATF5, CXCR4, PATJ, HEATR3, KMT2A, ATRX, FABP7, DNAJC15, LIN7A, NPL, GULP1, ANOS1, CCDC186, FSD1L, SERPINB9, SYNE2, SLC10A4, SCIN, RSF1, G3BP1, CH25H, PRICKLE1, GREB1L, HOXA1, SLC12A1, PRDM5, KCNT2, MRPS15, HEATR1, MT1E, MOBP, DST, FZD3, BHMT, TBX3, MKX, FGF21, MT1X, BCLAF1, RAB39B, TRDMT1, ZNF91, IRX1, KLF11, ZMYM2, TBC1D23, CACNA2D1, SNAI2, REL, HAS3, NCKAP1, HSPA2, AREG, FBXL14, SEMA3C, RAC1, LRCH2, ACKR3, MSRB3, FOSL1, MACC1, NEK3, AMIGO2, CENPE, FLT1, P2RY1, RHOB, PDZRN3, PPP4R4, BOD1L1, MZT1, PITX2, VDAC3, WNT8A, ZC3HAV1L, IQCH, OPRK1, HAS2, LMO3, CXCR2, EOMES, PNISR, MICU3, PIK3C2A, ZDBF2, MEIOC, DACH1, CDX1, PRTG, WNT5A, BCL6, FGF2, CST1, CDH11, NEDD9, IFRD1, NIBAN1, LPAR4, FANCB, H1-4, ANKRD37, CDK1, MAFF, PYY, CCR7, FAM13C, ST6GAL2, PRKCB, EML1, YBX3, CALCB, TTC3, ZNF770, LPAR6, FGF18, DKK4, AQP3, AKR1C3, LEFTY1, EPAS1, STC2, NUDCD2, MAMDC2, ELOVL2, HOXB8, PLEKHH2, THBS2, CXCL14, SOX3, ZNF681, COLEC12, PRELID2, ALG5, NASP, SOX9, GUCY1B1, TTC39B, PRSS35, ACTC1, ABAT, C11orf96, CCT4, GABBR2, GSAP, RBMS3, EIF4G3, HTR1D, EPHA7, TNMD, GAD1, PANK2, PRRC2C, SEPTIN7, EGR1, ANXA3, IGFBPL1, RASGRP2, PGAP1, PPFIBP1, AGTPBP1, STOX1, TSGA10, METTL9, PROX1, ZNF107, RUNDC3B, ZCCHC12, CXCL6, ELMOD1, HOXA3, DDIT4, FAM162A, RORB, FAM111B, CDC42EP5, OSBPL8, RPL14, PHLDB2, ALDH1L2, API5, WNT5B, ERVH48-1, EPHA4, HEY1, ACTG2, KNL1, KRT19, AFDN, CALB1, VEGFA, MGARP, MAP2, SMC6, CCL26, ADAMTS18, PCDH8, MYRFL, SYT1, CADM2, MLF1, ARHGAP24, PRRX1, HOXB1, FZD1, GDF15, ATP6V0E1, LACC1, SEMA6A, FOXG1, AP1AR, HS6ST2, DLX5, FAM162B, SLC25A13, FAM241A, PNMA2, CHST15, FGF19, TSC22D3, SHISA3, PTPN14, LEFTY2, GATA4, HPGD, NEFM, MSX2, TWIST1, HSPA4L, EPHB1, TRIM9, SLC38A4, ZNF503, MANEA, INSM1, SLC16A3, PCK2, PLAT, MYC, FEZ1, ADGRG2, HMGCS1, PCSK1, GOLGA4, SLC1A4, DIRAS3, TCAF1, TMEM150C, MSX1, SLITRK5, NRXN1, FGD4, MT1H, CYP1B1, APELA, CEP290, PLAGL1, PLA2G4A, STMN2, PCDH17, SAMD4A, DLG1, PAX3, CNTN1, ZNF311, XK, SSTR1, NHLH2, TNFAIP6, MEGF10, PLPPR4, TAC1, LYPD1, ME1, APOBEC3B, LRAT, JDP2, ABCA1, ESCO1, WDR17, H2AC6, PSMA5, UNC93A, PNN, MPPED2, MT1G, DESI2, ATP1B3, ANKRD12, PREX2, SLC30A1, UBE2QL1, STYX, SLIT2, RET, TSHZ1, FBXL13, ZEB2, THRB, ZNF703, NKTR, H1-2, MT1HL1, FSTL5, ANXA1, CHD2, ZNF385C, RSPO3, PGK1, PCDH9, ITGA4, ADGRG6, IGFBP3, TNF, ITGA9, CUZD1, GADD45G, NRIP1, PRR14L, SATB2, THBS1, ELAVL3, CDK6, CAV2, UBE2D3, TNFSF11, MATCAP2, SMG1, VWA5B1, TMF1, KDR, RAB30, RBM41, EDNRB, HINT3, DLK1, EIF5B, EEA1, PCDH7, ZBTB10, FAM76B, ZNF480, H1-3, HHEX, TM6SF1, CREB5, IL15, CLMP, TMCC3, ABCG1, SMIM43, DYNC1I1, LHFPL6, ARID5B, HOXA5, BDP1, ANO4, FBLL1, SUPT16H, TFAP2A, FOXA2, CBL, VWDE, ZNF430, DDIT3, EGFL6, LAYN, STON2, HOXB3, B3GNT7, ETV5, N4BP2, LAMP3, ARMH4, ABHD12B, PLAAT1, PCDH10, CTHRC1, ZNF682, PMCH, AURKA, RGMB, G0S2, WIF1, DMRT1, CLDN11, CALCR, PRKAA2, ZFPM2, CLCN5, CENPF, KCTD12, CCN2, CFAP96, KIF14, MEIS2, RASSF8, RASEF, JCAD, STC1, TIMP3, RPL37A, ACSL1, GPM6A, TMEM170B, BRIP1, ASPM, CEBPB, PAWR, SERPINE1, TENM2, UNC5A, NAALAD2, SLC16A7, HOXB2, HNRNPU, AFF3, DUSP6, GABRA5, ID4, JUN, IFI16, SP8, MORF4L2, CHAC1, LY6G6D, PLCL2, RPAIN, SP5, SKIC3, MAP7D2, MT1M, ESYT2, MATN3, SLITRK4, DUSP4, LCK, MFAP3L, TEX15, PAG1, FUT9, ATP6V0A4, CFAP95, C5orf24, PHLDA1, VMA21, GDF3, CYP26A1, MAFB, ZDHHC21, ARHGAP29, PHACTR2, SOCS1, CTCFL, POLR3G, JMJD1C, RABGAP1L, MBNL3, FAT3, CLGN, SELENOP, TMEM33, ENC1, TNFSF9, CDA, DKK1, CHML, AFF4, PUS7L, CCNA1, WDHD1, RPS11, KIF1A, LY75, FGF4, DDX6, LRRC2, SERPINB1, RORA, CCDC88A, MT2A, RGS16, DNER, VPS13A, ELAC1, PHLDA2, NIPBL, MED18, KIF21A, CCN1, SLC1A2, BICD1, TAGLN, APCDD1, FAM167A, DSC2, LIFR, TBC1D32, RAB3IP, NODAL, SLC7A11, ZFR, THAP9, PLEKHA2, SH2B3, LEF1, RESF1, TTC29, COL6A1, MAP9, TMEM268, EED, TAFA2, PCDH18, FBXO22, RAB3B, SHISA2, ACTA1, ADGRV1, ARX, TPR, SPP1, HAUS2, NANOG, FGFBP3, SLC18A2, ALG10B, DMXL1, USP45, CPM, WLS, GLB1L3, ETS1, TAFA4, DAZL, RBM20, NFE2, RANBP1, TFPI2, TRMT10A, PDLIM3, NRK, CBX4, RAB2A, OTX2, HRK, JAKMIP2, SKAP2, PLXNC1, EGR3, ZNF638, PCSK9, MDM2, SFRP1, VGLL3, SLF1, PARL, PRNP, GADD45B, ZCCHC7, DENR, GTSF1, MARS1, KIF26B, NEFH, ZNF117, FAR1, NTRK2, DDX17, TRIM22, BMP2, NPTX2, DCLK1, CCDC18, OGFRL1, MIXL1, TMEFF2, TMTC3, PAH, RPL38, HOXD1, RSRP1, LIX1, GAS1, TNFRSF11B, DPP10, GATM, BOLA2, GABRB2, EDAR, TBXT, PRDM1, GAL, IGFBP7, RARB, FILIP1L, KCTD16, B3GALNT1, RTKN2, EEF1D, SKIDA1, TRIB3, ZIC1, GNAL, DHRS2, PTGER4, PAPLN, FILIP1, ID1, H2BC5, RUFY2, PAQR9, ETV4, FOS, CDX2, RBM24, NSL1, SOX2, LRRC3B, NFE2L3, UTRN, FST, RBAK, LTN1, ZNF711, CD44, HERPUD1, DLGAP1, NCAM1, TAP2, MMP16, NUCKS1, DTNA, TNFRSF19, DIO2, CALCA, SMARCA2, CRYBG1, SMCHD1, VIL1, SERPINE2, SPRY4, GLS, FZD10, CTH, ALOX5, SFPQ, DLX6, HTR7
